Paper: PMC5341041
Source: Rummagene, which extracts columns of genes from supplementary tables. Genes are given as human symbols even where the study used another organism, and not in the table's order.

Column: srep43845-s7.xls-TNM1-Supplemental_Table_S6_Topological_Network_Modules_defined_by_Topological_Data_Analysis_of_the_SAHA-treated_SIN3_network
Caption: Supplementary Dataset 6
Genes (25): PFKL, TSPYL2, NAP1L1, GCN1, AHCTF1, SLFN11, MOV10, SNU13, GEMIN4, TRIM28, FANCD2, ARAF, RBBP4, DNAJA2, DNAJB6, TUBG1, PSMD2, HDAC2, PSMD11, HNRNPD, SUCLA2, TUBB6, COQ5, NQO2, NOP58

Column: srep43845-s7.xls-TNM2-Supplemental_Table_S6_Topological_Network_Modules_defined_by_Topological_Data_Analysis_of_the_SAHA-treated_SIN3_network
Caption: Supplementary Dataset 6
Genes (29): SENP3, NOL9, ARID4A, SEC16A, RSL1D1, SAMHD1, RPS24, UBR5, LAS1L, DNAJA3, SUDS3, FARSA, SAP30, RPL23, MRPL10, RPL37A, POLR2B, MATR3, SAP130, DECR1, SINHCAF, ISOC2, IRS4, GTF3C1, GNL3, RICTOR, AKAP8L, SAP30L, FOXK1

Column: srep43845-s7.xls-TNM3-Supplemental_Table_S6_Topological_Network_Modules_defined_by_Topological_Data_Analysis_of_the_SAHA-treated_SIN3_network
Caption: Supplementary Dataset 6
Genes (13): RPS15, CAD, SIN3B, HDAC1, SAP130, BAHCC1, IQGAP2, MSH6, SIN3A, RPS4X, BBX, PRKDC, DYNC1H1

Column: srep43845-s7.xls-TNM4-Supplemental_Table_S6_Topological_Network_Modules_defined_by_Topological_Data_Analysis_of_the_SAHA-treated_SIN3_network
Caption: Supplementary Dataset 6
Genes (7): HNRNPM, TEX10, SMC1A, SCML1, NUMA1, ZNF281, BRMS1

Column: srep43845-s7.xls-TNM5-Supplemental_Table_S6_Topological_Network_Modules_defined_by_Topological_Data_Analysis_of_the_SAHA-treated_SIN3_network
Caption: Supplementary Dataset 6
Genes (21): HAX1, TCP1, FBXW11, POLR2A, RPL9, CCT5, H2BC11, ING1, SCOC, RBM3, H3C13, PSMD14, H3C4, HSPA6, H2BC12, CCT7, H3-3B, H2AC19, H2BC5, ARFGEF2, H2BC3

Column: srep43845-s7.xls-TNM6-Supplemental_Table_S6_Topological_Network_Modules_defined_by_Topological_Data_Analysis_of_the_SAHA-treated_SIN3_network
Caption: Supplementary Dataset 6
Genes (6): CDKN2A, MYO9B, BRMS1L, FOXK2, TUBGCP3, TUBA4A

Column: srep43845-s7.xls-TNMs7_8-Supplemental_Table_S6_Topological_Network_Modules_defined_by_Topological_Data_Analysis_of_the_SAHA-treated_SIN3_network
Caption: Supplementary Dataset 6
Genes (7): ING2, PUM3, TNRC18, SGF29, ARFIP2, FANCI, ALMS1

Column: srep43845-s6.xls-Subset_for_TDA-Unnamed_1
Caption: Supplementary Dataset 5
Genes (106): RPL37A, MSH6, PUM3, HNRNPD, RBM3, RSL1D1, IQGAP2, SUCLA2, SMC1A, HDAC1, GNL3, ARFGEF2, SCML1, MOV10, TEX10, ISOC2, AKAP8L, DNAJA3, TUBG1, AHCTF1, PRKDC, SNU13, POLR2A, MYO9B, FOXK1, SUDS3, GCN1, NOL9, HSPA6, RICTOR, NUMA1, TUBGCP3, SGF29, DNAJA2, TUBB6, RPS4X, H2BC5, PSMD11, UBR5, HAX1, SIN3B, SLFN11, FANCI, ALMS1, NOP58, MATR3, HDAC2, FARSA, CDKN2A, TNRC18, GTF3C1, SENP3, ARAF, DYNC1H1, BRMS1L, RPL23, FBXW11, NQO2, MRPL10, COQ5, LAS1L, PSMD14, ZNF281, ARID4A, SEC16A, H3C13, DECR1, SAP30L, H3-3B, FANCD2, HNRNPM, GEMIN4, ING1, FOXK2, ARFIP2, ING2, SAMHD1, SAP30, H2AC19, SCOC, BBX, DNAJB6, RPL9, BRMS1, SINHCAF, H2BC11, H2BC3, RBBP4, TCP1, POLR2B, IRS4, PSMD2, CCT7, NAP1L1, BAHCC1, RPS24, H2BC12, RPS15, H3C4, TRIM28, TSPYL2, PFKL, TUBA4A, CAD, SIN3A, CCT5

Column: srep43845-s6.xls-Subset_for_TDA-Unnamed_21; srep43845-s6.xls-Subset_for_TDA-Unnamed_41; srep43845-s6.xls-Subset_for_TDA-Unnamed_60; srep43845-s6.xls-Subset_for_TDA-Unnamed_79; srep43845-s6.xls-Subset_for_TDA-Unnamed_98
Caption: Supplementary Dataset 5
Genes (107): SCOC, COQ5, BRMS1L, SLFN11, GTF3C1, CCT7, TRIM28, RBM3, SIN3A, SAP30, MYO9B, FOXK2, RPL37A, FARSA, SGF29, SUCLA2, H2BC5, H3C4, TSPYL2, PSMD11, H2BC3, CDKN2A, NQO2, CAD, ALMS1, HNRNPM, SAP130, SUDS3, ING2, TCP1, POLR2B, TUBA4A, SINHCAF, RPL23, TNRC18, H2BC12, H3-3B, DNAJA3, ZNF281, SAMHD1, H2BC11, HAX1, MSH6, ARFGEF2, CCT5, MATR3, ING1, SCML1, HDAC1, PRKDC, DNAJA2, PSMD2, MRPL10, ARFIP2, NOL9, SIN3B, TUBG1, IQGAP2, RICTOR, FANCI, FANCD2, FBXW11, RPS15, TEX10, GNL3, SAP30L, DYNC1H1, LAS1L, AKAP8L, ISOC2, H2AC19, AHCTF1, BBX, UBR5, BAHCC1, DNAJB6, RBBP4, ARAF, TUBGCP3, IRS4, RPS4X, SENP3, SEC16A, FOXK1, ARID4A, DECR1, SNU13, GCN1, POLR2A, PSMD14, NUMA1, MOV10, SMC1A, NOP58, GEMIN4, RPS24, HNRNPD, PUM3, RSL1D1, RPL9, H3C13, BRMS1, HDAC2, PFKL, NAP1L1, HSPA6, TUBB6
